Source: Rummagene, which extracts columns of genes from supplementary tables. Genes are given as human symbols even where the study used another organism, and not in the table's order.

Genes (14): HMOX1, GCLM, GCLC, ABCC2, ABCC6, NQO1, CES1, ABCC3, GSTP1, NQO2, ABCG2, ABCC4, EPHX1, SRXN1
Column: 18_2016_2401_MOESM3_ESM.xlsx-NFE2L2-Unnamed_0
Caption: Supplementary material 3 (XLSX 24 kb)

Genes (25): CSF2, TNF, ICAM1, MMP3, VEGFA, VCAM1, SELE, BCL2A1, IL6, MMP1, CCND1, CXCL2, BCL2L2, CD40LG, BIRC3, PTGS2, BIRC5, IL1A, CFLAR, IL2, MMP2, MMP9, IL1B, CXCL8, BIRC2
Column: 18_2016_2401_MOESM3_ESM.xlsx-NF-кB-Unnamed_0
Caption: Supplementary material 3 (XLSX 24 kb)

Genes (33): PMAIP1, TGFA, SERPINE1, PGK1, SLC2A3, VEGFA, BIRC5, PKM, ANGPT2, EDN1, SLC2A1, BID, LDHA, BAK1, IGFBP2, BAX, MCL1, NOS2, BCL2A1, SLC16A1, HK1, EPO, BNIP3, PDHA1, PFKL, TGFB3, IGFBP3, IGFBP1, PTGS2, BNIP3L, ANGPT1, BCL2L1, TP53
Column: 18_2016_2401_MOESM3_ESM.xlsx-HIF-1-Unnamed_0
Caption: Supplementary material 3 (XLSX 24 kb)

Genes (26): RB1, FAS, BCL2L11, FOS, EGFR, PDGFRA, HBEGF, IL2, MMP2, CCNE1, TNF, TP53, JUNB, BCL2, BCL3, IL6, FGF7, TNFSF10, IFNG, CCND1, CCNA2, CDKN1A, FASLG, HSP90AA1, BCL2L1, CDKN2A
Column: 18_2016_2401_MOESM3_ESM.xlsx-AP-1-Unnamed_0
Caption: Supplementary material 3 (XLSX 24 kb)

Genes (22): TRIB3, WARS1, HSPA5, ATF3, EDEM1, DNAJC3, ASNS, HSP90B1, NARS1, PDIA6, CALR, BBC3, XBP1, PPP1R15A, DNAJB11, DNAJB9, ERP27, DDIT3, AARS1, UBE2E1, ATF6, SLC7A1
Column: 18_2016_2401_MOESM3_ESM.xlsx-UPR-Unnamed_0
Caption: Supplementary material 3 (XLSX 24 kb)

Genes (12): HSPA6, HSPA5, HSPA1A, HSP90AA1, HSPB1, FOS, IL6, DNAJB1, JUN, DNAJC3, HSPB2, DNAJB4
Column: 18_2016_2401_MOESM3_ESM.xlsx-HSF-Unnamed_0
Caption: Supplementary material 3 (XLSX 24 kb)

Genes (220): SNTB2, DBNL, ATN1, TMX1, HM13, RRAS2, PDZD8, MTCL1, BTAF1, PATL1, SKA3, PCNP, TOE1, NDRG1, UBR4, WAC, FRYL, LYN, ZFP91, DTX3L, RAI14, UBQLN2, RBM33, TWF2, MAP3K20, CDK1, DDX24, PWP1, CSTF3, SRRM1, PAK4, ZYX, MPRIP, ZC3H4, TRIM28, HABP4, RSRC2, AP3B1, NUP98, CDK12, MVP, KCTD3, PCDH1, SYMPK, BAZ1B, MTUS1, BANF1, TJP2, FOXK1, MISP, BRD4, MOB1A, F11R, RIOK2, ENSA, PCBP1, MATR3, SVIL, EDC3, RBM14, SAFB, ROCK2, RIPK4, FOXD2, HMGN1, DCK, AMPD2, LEO1, RAB12, CAV1, TJAP1, TEX2, NME1, ABCF1, ABCC4, PPP1R12A, ABI1, LAD1, SF3B2, TNIK, CHMP3, ELF1, STX4, FOXA1, WIZ, IRS1, SYNRG, SUMO1, TAOK1, PDCL3, TPD52L2, CCDC88A, EFHD2, EHBP1, DOCK7, BAG6, CBX3, RIN2, MAP4, CUL4B, PSMD1, PALM2AKAP2, SUN2, SRSF6, C1orf116, SLK, RBM25, RBP2, TOP2A, RPGR, TEAD3, SEPTIN7, PKP3, MECP2, HNRNPC, DKC1, NUMB, DDX42, ARFGEF2, PKP2, CAP1, RBM39, KIFAP3, ANXA2, KIAA1217, LMNA, CDK3, TACC2, SLC30A6, SCAF8, ADD1, KAT7, STMN1, BIN1, ZMYM4, FRMD8, VSIR, TPD52, AFAP1, MAST2, YAP1, ANK1, HNRNPU, LARP1, ERBB2, CDK7, ITPR3, LBR, PLLP, MLLT3, NUCKS1, C2CD5, SPECC1L, MPZL1, BNIP2, ARAP3, FLNA, MAPT, ABCC3, ZFYVE19, LMO7, PLCD3, CLIC1, DDX3X, WDR20, MRTFA, ZC3HC1, CNOT4, WAPL, SLTM, PML, ADAM9, WDR44, SEPTIN9, ALDOA, BAG3, ATXN2, NSUN2, TRA2B, NUFIP2, G3BP1, PDS5A, PALLD, NRDC, CCNY, HRH1, PDS5B, BET1, PTMA, PLEC, SCEL, CCDC6, SUDS3, EXOC7, SRRM2, SYNPO, LIMA1, HSPB1, MARK2, NME2, KTN1, STK10, AAK1, HMGA1, MYH9, KLC2, FLNC, AFF4, TTC33, CDC42EP4, TMCC1, BICD2, G3BP2, MTDH, UBA1, MAPKAP1, LEMD2, DOCK5, IRS2, KANK2
Column: 18_2016_2401_MOESM6_ESM.xlsx-Phospho-Gene
Caption: Supplementary material 6 (XLSX 162 kb)

Genes (221): NUMB, BAZ1B, C1orf116, ARF1, STK38, LMO7, PLCD3, SURF1, TRIOBP, SRSF4, TFRC, CSPG4, CPT1C, REEP3, ATAD1, IRGQ, BPNT2, DPY30, YKT6, LSM3, EEPD1, PKN2, VAMP8, SNX8, DLG1, SYNE2, NUFIP2, B3GALT4, STING1, CAV1, MOV10, TACC2, VAPA, MISP, MYO1E, GTPBP4, RPN2, EHD2, MCM7, ZMPSTE24, MYO1B, POF1B, RNPS1, YAP1, THOC7, GNA13, ELMO3, TXNIP, ACBD5, LMNB1, ARFGEF1, RBM27, LBR, WDR12, FUT8, TECR, LMAN1, CSRP1, CD58, AP2A1, NOL7, MT-CYB, STX4, ODR4, GNAI2, IGBP1, GLRX3, DKK2, AP2S1, CYB5A, SON, DECR1, SULF2, RHOT1, CD44, COPB1, XPO1, H2AZ2, CD99, SNTB2, TAPBP, LRBA, HMGN4, CPSF1, ETFB, PPP1R13L, PTPRF, EPCAM, ASH2L, CLINT1, TPM3, ACOX1, GPD1L, PSMD9, SUN2, NUP98, IPO5, DLG3, DSG2, PEG10, OXA1L, LMAN2, AP3B1, WDR5, MBD2, FARP1, IFIT5, AP2B1, LAD1, DAG1, IVD, S100P, MYO1C, AGK, ABI1, CALU, AP2M1, MTCH2, ATP5F1E, LIN7C, SOAT1, PTH2, ABCG2, CAB39, ACBD3, CPNE3, TNIK, BICD2, SRSF6, FNBP1, TMED2, ADAM9, SSBP1, DDOST, SF3B6, FAM3C, CNPY3, NPTN, ABCD1, EDF1, RAC1, OPA1, STK10, EBP, TBCD, NUCB2, MPZL1, ERO1A, NACA, MSLN, HDHD5, TF, APOC3, RRP1B, MMP14, NUCKS1, WDR26, COG3, EFNB1, EHD1, TXNRD2, C19orf33, GMPPB, MEAK7, SAP18, RGPD3, ALCAM, FUBP3, SEC63, SYNJ2, NUP35, CANT1, HTRA1, MCU, PKP2, GIPC1, EGFR, PATJ, EPHA2, HACD3, TOR1A, MYCBP, TBL2, DMBT1, MCM4, ERH, MBP, RBP2, SNRPA, DDAH1, MYL6B, TELO2, BCR, CD109, RFC3, TRNT1, SRC, EMD, BST2, BCAP29, MPRIP, MTMR2, HINT2, EMC1, SRP68, RALY, WIPF2, ACADM, BET1, LUZP1, PDCD11, PPP4R2, DIDO1, SF3B4, AGPS, RRAS2, NUP93, UACA, PTBP3, SVIL, RAB31
Column: 18_2016_2401_MOESM6_ESM.xlsx-Proteome-Gene
Caption: Supplementary material 6 (XLSX 162 kb)

Paper: PMC5309296
